Paper: PMC8301758
Source: Rummagene, which extracts columns of genes from supplementary tables. Genes are given as human symbols even where the study used another organism, and not in the table's order.

Column: biomolecules-11-01010.nxml--Name
Caption: semi-quantitative real-time RT-PCR (TaKaRa-Bio, Shiga, Japan). Primer sets and PCR conditions are listed in **Table 1**  Primer sets for real-time RT-PCR: plasma membrane Ca2+ ATPase (PMCA) and odontoblast marker proteinsβ-actinPMCA1PMCA2PMCA3PMCA4DMP-1DSPP
Genes (6): ATP2B1 ATP2B2 ATP2B3 ATP2B4 DMP1 DSPP
